Paper: PMC11422497
Source: Rummagene, which extracts columns of genes from supplementary tables. Genes are given as human symbols even where the study used another organism, and not in the table's order.

Column: 41598_2024_73393_MOESM1_ESM.pdf-1-GeneSymbol
Genes (15): AFMID, APP, ARMC2, CMSS1, DDX17, DYRK1A, EMB, EMC1, KLHDC10, NDE1, PIK3C2B, PLCL2, SMN1, STARD9, ZEB1
